Paper: PMC9441602
Gene lists read by software from the paper's tables and supplementary files (Rummagene). Names were converted to human gene symbols, whatever the organism studied; row order is not kept.

Column: fendo-13-929572.nxml--Cytokine
Caption: subunit A (PDGF-A), angiopoietin-like 4 (ANGPTL4), etc.; information about these factors is summarized in **Table 1**  Cytokines and Growth Factors associated with cancer-related inflammationIFN-γIL-1IL-2IL-4IL-6IL-8IL-10IL-12IL-17IL-18TNF-αTGF-βGM-CSFG-CSFPDGFVEGFEGF
Genes (9): VEGFA, EGF, IL18, IL2, IL1B, IL10, IL4, IL17A, IL6
